Gene lists read by software from the paper's tables and supplementary files (Rummagene). Names were converted to human gene symbols, whatever the organism studied; row order is not kept.

Genes (5): MLH1 MSH6 L1CAM PMS2 MSH2
Column: main.pdf-0-Primary_antibody

Paper: PMC10319187
